Paper: PMC9973300
Source: Rummagene, which extracts columns of genes from supplementary tables. Genes are given as human symbols even where the study used another organism, and not in the table's order.

Column: mbio.03184-22-s0002.docx-0-Unnamed_0
Genes (25): RNASEL, RELB, CCL7, CXCR4, TLR2, ULK2, IL1RN, DDIT3, CCL2, TLR7, CCL3, FCGRT, MARCO, PLAUR, LTC4S, CCL4, PIK3CB, IKBKE, NFKBIA, ACSL1, HMOX1, PLAU, AKT3, TNF, C3
